Source: Rummagene, which extracts columns of genes from supplementary tables. Genes are given as human symbols even where the study used another organism, and not in the table's order.

Genes (10): ACADL ACADM ACADVL CD36 CPT1B ECHS1 GPD2 NPPA NPPB SLC27A1
Column: mmc6.pdf-0-Unnamed_0

Paper: PMC11145339
